Paper: PMC8239301 (part 1 of 2)
Source: Rummagene, which extracts columns of genes from supplementary tables. Genes are given as human symbols even where the study used another organism, and not in the table's order.

Column: Table_8.xlsx-LCC-The_miRNA-target_relationships_associated_with_TMG-regulating_DEmiRNAs_in_LCC_cohort
Caption: in RCC respectively, among them, 1093 and 2433 target genes were involved respectively ( **Supplementary Table 7**)  Click here for additional data file
Genes (731): OLA1, R3HDM1, NEDD4L, ARHGAP42, MARCHF9, RPL28, NTN4, FARP1, NUP43, PRPF40A, SCML2, CD244, SLC4A4, PPFIA4, AKAP6, ASB4, SLC7A6, EIF5A2, SLC9A2, CTHRC1, CTSV, ATAD3B, XPO4, XRCC2, ZDHHC20, SLC35D3, CDK12, GMEB2, ACVR1C, TGFBR3, LMLN, MTA1, UBFD1, AGMAT, PSRC1, SUV39H2, CREG2, ATP6V1C2, NHS, LMBR1, IFFO2, IRS2, PLCB4, WNT2B, ENOX2, DGKZ, CSRNP3, SOX12, CARNMT1, TWIST1, GPHRB, PSMD14, PDE1A, RGS18, LMO4, ROCK1, MCAT, CBFA2T3, BLACAT1, PDE1C, PHF20, FARSB, NAA15, HECW2, NR6A1, RAB15, PRELP, TEX22, MEF2D, CACYBP, SOX9, GPCPD1, RNF180, FBXO45, FZD3, AZIN1, ADGRL2, CPLX1, TCFL5, ZNF280B, CCDC14, PDZD8, CTSS, RDX, NEK7, TMEM237, SOX4, ZNF200, RRP15, NEURL2, DRAXIN, TGIF1, CALU, SLC11A2, SOCS7, MDM4, EPDR1, WDR43, PRRX1, PAXIP1, AMOTL2, SYNPO2, LSAMP, ZNF850, CHI3L1, AUNIP, PDGFRB, TRAF3IP3, IQCB1, ADAMTS6, CXXC5, NPNT, CBX2, SMCR8, ERG, SLC60A1, MAB21L2, SLAMF6, RUMY1, NPAS2, ZMYND8, MARCHF3, CCL23, MIMS2, CHML, KIF11, CP, JADE3, MSI2, CLIC4, CNRIP1, SMAD6, HOXA11, GNG4, TGFB1I1, ATP8B2, NIPAL3, PLXNA1, RGS16, FAM124B, FAM91A1, LY9, ZSWIM6, TSPAN18, RPL37, WASL, MAPRE1, ADAM12, DHRS2, MXRA8, SHE, IPO9, IL33R, SYNCRIP, PLEKHA8, HOXB8, GLS, DDIT4, ANLN, ARHGEF9, TCOF1, CHSY3, CLHC1, RBM43, EDNRA, SH3YL1, THADA, ADSS1, PPP1R12B, EIF4E3, TFCP2L1, ZNF469, NOM1, UGT2A3, ATAD3C, SRCIN1, SLC39A10, FMR1, FOXD1, RAD51D, FAM171B, FLVCR1, PBX3, LIF, RAPGEF4, YPEL5, CXCL5, HM13, YY2, AGL, NCAPH, CHORDC1, IFI6, COL1A2, TTC9, RRP1B, VENTX, GZF1, AGK, CDCA7, CBFB, ICA1L, SLC34A2, GDF11, SIM2, RSAD2, SGIP1, NCMAP, RPGRIP1L, SLC6A6, CTTNBP2, CYBRD1, MORF4L2, TRAF5, RTN4R, PRRG4, PTCD3, CARD16, PRELID2, RIF1, F8, NUP93, WDR36, AKAP19, IL1A, GEN1, EEPD1, PTPN13, IGFBP5, COL3A1, SIX4, CD302, ASCC3, MICAL2, KIAA1549, KCNK3, ABL1, AMER1, FASTKD2, ATAD5, CEP41, RUNX1, TUBGCP3, PBX1, MYBL2, NAA25, PIK3R2, MANEAL, RALGAPB, SLC4A8, DPY19L4, RAB22A, EPHB2, ANKMY1, FAM13C, LOX, JAM2, GDNF, GRHL1, CPEB3, LHFPL2, RNF24, AIG1, VSNL1, ADCY3, HTRA3, FAM120C, SIX1, MORC2, RAVER2, BID, FNBP4, ZNF281, GLCE, LDOC1, PPP1R16B, WDR5, BST1, IRF2BP2, RPIA, E2F3, TAL1, CEACAM21, FMO2, GALNT5, ZBTB18, GIGYF1, RARG, USP36, CCM2L, LGALSL, ARID3A, ME1, SEMA3G, UBE2I, SLC22A15, BDNF, IL22RA2, CHD7, NKD1, TRHDE, AGT, GJB3, GFI1, COL5A1, COL9A3, TTF2, PCDHGA1, MRC1, OSBPL3, TIA1, EPHA7, EFNA3, PLAG1, CNOT9, LPGAT1, NOC2L, NFAT5, SLC6A1, BRPF3, PHLDB2, COL12A1, HEPHL1, TTBK1, METAP1D, KANK4, THBS2, SULT1C2, ERFE, TASP1, STK17B, BMP8B, NECTIN3, BCL11A, EFCAB5, GPT2, SLC17A9, HCN1, CYP4B1, KATNAL1, ATAD3A, SLC12A2, PAAF1, AKR1C4, AURKA, RSPO2, CACNA2D1, GPD2, UBE2V1, ZNF83, PGP, PNPLA1, SALL4, DESI1, MTTP, GPR180, DSCC1, ROBO2, ARHGEF4, CACNA1D, PECR, PLS1, TTC22, GPR65, FZD7, RHOU, SLC25A14, ADAMTS4, GREB1, CLSPN, DPY19L3, HYCC2, POLR1A, MTHFD2, ARHGAP30, PROSER1, TBX3, ZNF107, BARD1, AGO2, ZNF746, MOCS3, RASSF3, PTPDC1, RGL1, TTLL2, POLR3E, RET, ANGPTL1, MAF, F5, GAS7, RAB11FIP3, STIL, NEBL, TDRD10, PIK3CG, SPATA17, CNIH3, CYP24A1, COL8A1, FAM217B, RNF224, KRT16, GGCT, CFAP97, TRMT10C, FZD10, PLCG1, WIPF1, TFDP1, LRATD1, PHF6, TULP4, DSEL, DCLK3, SLAMF7, PDPN, AQP5, NSUN5, NTM, GRB10, SLC25A32, SCUBE3, MBTPS2, MTF1, PDE7A, BCL11B, FAP, ZFAND1, HDAC2, C1orf159, ZNF275, PTDSS1, PODN, ENPP1, KCNIP3, SLC5A6, PARM1, SPDYA, COL14A1, E2F7, GOLGA8B, HAS3, BEAN1, PRKG1, CPM, TMTC1, SLC30A2, DLGAP4, SNX10, ASIC1, MTDH, PLXNA2, PCDH17, CYRIA, IGF1, SNX24, TSHZ1, UBN2, APELA, GPRASP1, PTGES2, PUS7, PNPT1, HEXIM1, TMBIM4, CCDC18, ACOX1, GARIN1A, RRM2, ACER2, MTHFR, LRRFIP2, LIX1L, MXRA7, MRI1, EDAR, SCML1, SMARCD2, RCBTB1, CLCN5, TNFRSF10B, PRKACB, RHEBL1, KLHL29, IL1R1, TM4SF1, FANCL, POLR3G, OGT, SYNDIG1, EEIG2, ZNF134, SLC18A2, GOLGA8A, ARHGAP28, TMOD2, KIF1A, ATOH8, NEDD4, KLHL4, ZMYM2, MARCHF2, PTPRO, PAX9, CRYZL1, SLAIN2, ASB7, CPA3, SSX2IP, SLC29A3, ZNF736, PFKFB4, RTKN2, TNFSF9, RPUSD4, GAS2, TNFSF10, PDE3A, PRUNE2, CECR2, C1QA, PLD1, EDIL3, TMEM185B, MITF, THRB, ELOVL5, ZBTB39, GEMIN8, JAG2, DTX2, RASGRP1, IL6R, RASSF10, PDK3, PDGFRA, ITGA6, SLC39A6, GABRB1, DIO2, GALNT7, POLR2D, FCGR2C, CCDC148, GMFB, WLS, POLR2J3, TPP2, NPHP4, REEP3, NECTIN1, SH3GLB1, EPHA3, FRMD4B, SLC35D1, RPL22L1, FCRLB, TTLL7, SKP2, PITX1, ALPK3, DDR2, EN2, MEX3D, KLHDC7A, P4HA1, CHGB, NOX4, SELL, TMEM9, TMEM201, FAS, P2RY1, TRIP13, COL27A1, LRRC20, ADAM19, CENPQ, ALPI, ID2, CKAP2L, RNASEL, MGAT4A, CFAP263, GAD1, FOXA1, SKIL, CSMD2, ADNP, HK2, CCDC71L, DPY19L1, LYPD6, CELSR3, ATP8B4, IPO5, FJX1, NXPE3, MMP10, RORC, CBX3, GPC1, TMEM267, HSPB7, CORO2B, TBC1D30, OSBP2, POP1, KIF21B, RAB3B, ZNRF3, PTBP2, HSD3B7, PRSS12, OTUD6B, PLAGL2, FOXP4, KIAA1958, ABCA12, EZH2, HDAC4, CADPS, SLC50A1, STAM2, ONECUT2, SLC9A7, SNX29, PAFAH2, GPR19, CALM1, SLC1A4, SLC38A7, MXRA5, CHST1, STX16, GFRA1, RAB42, MGME1, ADAMTSL4, FAAP100, IL36R, XPNPEP3, STC1, LSMEM1, BCL7A, PTGER3, TRABD2B, ORC2, HMGB3, ZNF486, JAZF1, WDR37, TSSK6, DRC4, GPHRA, ANAPC1, MZT1, UNKL, NOTCH1, CHRNB2, SNAI1, OLFM4, GRHL3, PIGR, DARS1, ADAM23, AP1S3, SGPP2, DCLK1, TIMM9, CDC7, GLTP, CABLES2, HOXD8, MEGF6, ITM2C, RAP1A, CCDC120, TFAP2E, BCL2L11, MAP3K6, LSM14B, PLN, LRCH1, SLC28A3, COL11A1, ZFC3H1, IL6ST, DUSP10, TGFA, TSEN15, GNPDA1, NUCLEOLIN, NEGR1, AUTS2, DBF4, MGAT5, DGKH, CYP4X1, ELAVL2, ABCG5, VASH2, PHLDA1, KCNQ4, ZRANB3, MAP4K4, PAFAH1B1, SLC7A11, IBSP, PCMTD2, STT3B, NSMF, PDE4D, CCT6A, IGF2BP3, ABL2, AKAP7, DTYMK, LPCAT2, QSOX1, ZYG11B, TMEM150A, SBK1, INCENP, SH3TC2, FAAH2, CEMIP, TADA2B, DHDDS

Column: Table_10.xlsx-LCC-The_TMG-DMP_and_DMP-gene_relationships_in_LCC_cohort
Caption: respectively were remained, with the threshold of an adjusted P-value less than 0.05 ( **Supplementary Table 9**)  Click here for additional data file
Genes (29): ARID1A, SDK1, DMD, RYR2, RYR3, UNC13C, DNAH11, NEB, ABCA13, CACNA1E, USH2A, LRP1B, PIK3CA, KRAS, MUC16, OBSCN, SYNE1, ZFHX4, DNAH5, PCDH15, FLG, CSMD1, ATM, TP53, FAT4, CSMD3, FBXW7, SPAG17, TTN

Column: Table_10.xlsx-LCC-Unnamed_7
Caption: respectively were remained, with the threshold of an adjusted P-value less than 0.05 ( **Supplementary Table 9**)  Click here for additional data file
Genes (545): PCDHGA2, EPHA3, LRRC2, TOLLIP, PTGFRN, RPS6KA2, KRT23, CCN6, NXF3, NAP1L2, SPON1, PTPRO, MCC, RASD2, PKIA, IL2RG, CANT1, ANO1, TP73, MSX2, ALKAL1, PTPN7, EPHB1, SAMD9L, BNC2, STN1, GNG7, AGPAT3, FOXG1, SCRN1, UBA2, MYH10, DAB1, PODNL1, AGPAT4, KCTD15, CLEC4E, ZNF135, ARHGEF17, SLC35D2, MEGF6, PRAME, RNF212, OCA2, OTUD7A, FBXL7, PTPRE, NFASC, PTPRN2, GAL, AOPEP, SCD, LGI2, WNT7B, GRID2IP, FGGY, HEY2, NKD2, CABLES1, CHST11, ZP2, GRID1, IGFBPL1, HSPA2, PXDN, RHBDL3, ZNF256, GPR153, ZNF793, SMOC2, GET1, GCNT3, KSR2, LZTS1, ZNF618, MMP12, DLX5, DYDC2, TMEM8B, PLCG2, BMP7, LRMDA, PACRG, NKX2-1, TBX20, HLA-DOA, EFNA5, LPAR1, KRTAP3-1, ZNF300, CES3, DUSP4, GSPT2, HOXB13, AKR7L, SLC13A2, PCP4L1, SLC9A3, KNDC1, ADAMTS2, PLEKHH2, THBS1, RBMS1, CHST10, SORCS2, HAS1, MINAR1, SMPD3, RALGPS1, CREB5, KCND3, TBCE, CARD11, ZIC1, NOVA1, KIDINS220, FCRLB, BMAL1, SERPINA4, ARHGEF4, TRIM29, HOXD11, NRXN3, BMP6, ABTB3, NCK2, PDE9A, EFNB2, EREG, ARFGAP1, C2orf72, ZSCAN12, ALKBH5, SHANK2, PRDM8, ADAMTS17, FBLL1, IGSF1, ANO5, CD300C, CDC42EP3, TMEM45B, TMEM52, COL1A1, CYP4F2, ACSS3, EPB41L3, MGMT, FARP1, SLC7A9, GABRE, VEPH1, RIMBP2, SLITRK5, KRABD3, SPOCK1, NKD1, WIF1, ZMAT1, C1RL, HYDIN, GAB3, CHN1, SLC6A7, VWDE, TMEM132D, HS6ST2, SLC1A7, RPL6, PANK1, TLX2, EBF1, SOX8, PPP4R4, ATG7, SH3RF3, CBFA2T3, SCN2A, WWP2, CCDC88C, ODAD2, PPP2R2C, FOLR1, GPX7, RIN2, FYN, ZNF671, ZBTB46, SIPA1, AS3MT, PCDHAC2, ARX, ZNF682, ZNF704, HECW1, VAV2, PSMG3, ZNF655, ADAM23, FAM124A, ZNF83, MYL3, CDK18, MTHFSD, KCNQ1, SGCD, NLRP6, SLC35C1, NMU, PCSK5, SLC9A9, PCDHA6, TMEM220, ZNF90, RAB7A, DAPK2, TNS3, AIFM3, PDCD1, ZNF713, MUC4, SLIT1, TBC1D9, GATA5, WWTR1, PGC, FADS6, MAOA, KCNG1, RIPOR2, SFMBT2, ASPG, TSPAN33, NINL, TPPP, STK33, KLF5, HLA-DQB1, PRDM16, MYEOV, NDRG4, HSPA1A, GABBR1, ISM2, ZNF43, NMNAT2, INHBB, ANKLE1, PKHD1, HDAC11, PHGDH, DAPP1, NPSR1, SLIT3, ROBO2, NUAK1, VIPR2, COLEC11, CDH13, CACNB2, RPL3, NPHS1, CPA3, DUSP14, IL23A, DEFA5, XYLT1, XKR6, CFTR, UBASH3B, BASP1, ASB4, SHANK3, PRRG1, MRPS21, NXPH3, DMRT2, UNC5CL, ZC3H12B, LMX1A, HOXA2, AKR1B1, PPP1R9A, TMPRSS5, PCBP3, LMF1, CD1E, SEPTIN5, MCTP1, FAT1, ARMCX1, GLDC, PYGB, FGFR3, DISC1, APOM, TPK1, SLFN13, ANKRD6, GRIPAP1, DLX3, NRN1, CELSR1, GREB1L, CD53, MSMB, PPDPF, TTBK1, GFI1, RBPMS, TIAM1, SERPINB9, HOXC4, SFTPB, NAV3, TTC29, KCNJ2, TBC1D8, CLCN7, ASGR2, GDF10, MAPK3, WWOX, WASF3, KRT32, SCT, TLR1, AHRR, ECHDC3, SYT3, ABCA3, EGFLAM, RBMXL1, FOXA1, RDH12, MLPH, WIPF3, ANK2, BAG3, RORA, ACOXL, ELF5, DNAJB5, SIM2, FSCN1, FOXC2, ELMO1, SPSB4, ABLIM1, CACNA1B, DAPK1, BTNL9, AXIN2, NR3C1, SYT7, EVI5L, HOXB7, ARNT2, FRAS1, ZNF843, NPTX2, RHOBTB2, CHFR, GLB1L, INS-IGF2, CALD1, RASA3, HYAL1, PITX2, ZNF423, APBB1, PTPRS, VANGL1, NOP14, NEDD4L, CYP2W1, DNASE1L2, KIF26B, VSNL1, GOLGA8A, COX7C, ARID3A, NONO, NKX2-2, PCDHGB1, BNIP3, KIAA1217, PRRX2, LTK, ADARB2, STAT4, GRM4, GUCY1B1, DGKI, MSRA, OBSL1, RAB6B, MAPT, LPAR6, BACE2, OLFM4, SRRM3, CTNNA2, APCDD1, ZNF813, PRDM15, IL1R2, ZNF71, TRIM2, CUZD1, RGS6, DGKG, OR8D1, FUZ, KLHL13, WDR17, NXN, IGSF11, TRPS1, STK32C, GDNF, TSPAN4, P2RY10, ZNF625, IRS2, ARHGAP10, SPART, UMODL1, PTF1A, ZNF518B, LTBP1, ATP10A, KCTD1, IFI44L, TSC22D1, NCKAP5, PLAAT4, AASS, PDZRN3, DPP10, NEUROD1, MAGEE1, SLC6A18, LIMCH1, ZNF134, PCCA, TPM1, PDE6B, PFN2, KRTAP10-10, GJB2, CPLX2, BAHCC1, TRPM4, ZFP82, SSX2IP, DPYSL3, ORAI2, NF1, PIK3AP1, SIRT6, ZNF354C, HYCC1, ABLIM2, KIT, RIPPLY2, PCDHGA4, NLGN2, HHAT, ZNF415, EXT2, C14orf132, LIN7A, SEMA3C, ADAMTS12, EMX1, PTTG1IP, GAA, ZNF501, EPHB3, GALNT14, GATA4, CDK2AP1, FABP3, EPHX2, LMNA, SYT1, CDK14, SHH, HCRT, SERP2, SRGAP3, FLI1, LRRN2, APOLD1, TMEM132C, PFKFB1, PBX1, MPPED2, CCDC120, SNX32, RANBP17, RAB38, ZSCAN18, PCDHB2, COL4A3, KLF4, KIF26A, PXMP4, SLIT2, ALX3, LRRN1, SDK1, BRF2, AMOTL2, SIX4, ORMDL3, STRA6, BAIAP2, ACADL, CD40, ARHGDIB, KCNK9, RTP3, MSN, C19orf18, BRSK2, DCPS, TRERF1, PAX6, TTC28, CADM1, TOP1MT, PAX9, SYN2, LAMA2, DIP2C, FBXO17, MEIS2, RAB17, TOX, CDKN2C, FMN2, SEMA6B, KLHL34

Column: Table_10.xlsx-RCC-The_TMG-DMP_and_DMP-gene_relationships_in_RCC_cohort
Caption: respectively were remained, with the threshold of an adjusted P-value less than 0.05 ( **Supplementary Table 9**)  Click here for additional data file
Genes (29): PCLO, ADGRV1, HMCN1, FAT3, KRAS, APC, RYR2, SYNE1, DNAH11, RYR3, ZFHX4, TTN, ABCA13, TP53, CSMD3, OBSCN, KMT2D, ANK3, CSMD1, LRP2, ANK2, DNAH5, FAT4, LRP1B, AMER1, MUC4, DNAH10, BRAF, MUC16

Column: Table_10.xlsx-RCC-Unnamed_7
Caption: respectively were remained, with the threshold of an adjusted P-value less than 0.05 ( **Supplementary Table 9**)  Click here for additional data file
Genes (1815): TOP1MT, TAFA5, HMX3, TMTC4, KIRREL3, TAFA1, NPPC, KIAA0408, SLC23A2, ZNF718, POU3F1, ZBTB16, ACSL5, CEP15, KMO, NTNG2, ISX, GZMH, NIBAN1, KLRG2, CLEC2B, NPR1, CACNG6, ELMOD1, UCHL1, ARHGEF7, BEX4, SPMIP5, ARSG, NCAM1, PITX1, FAM194C, COMP, OBSL1, RUNX3, HOXA3, DBX1, PRKAR2B, GGPS1, HCK, GPSM2, CSMD2, KCNB1, ADAMTS8, GPRIN2, ANK1, ZFPM1, ZNF256, OBSCN, GALNT14, RNF182, DCPS, ZNF141, PCSK2, FBLN5, ARMC2, SOX1, IGDCC3, SLIT2, OTC, SRGAP3, SLC19A3, ZNRF2, COL9A3, ANKFY1, DPYD, MT1A, GFPT1, WNT7B, UPP1, ADAMTS19, DZIP1L, NXNL2, CEP68, GALR1, ZNF350, SEMA5B, LAIR1, SIRPA, CARD11, ECEL1, TRAM1L1, SYNM, CLGN, NFATC1, NUDT11, KIF5A, GJB2, NR3C1, SEMA7A, TCEA2, PDE4B, TLE6, FNBP1, CEACAM6, TSHR, MYO1F, CD8B, LHX2, PANX2, RAPGEF4, ATRNL1, JAK3, FLT4, COLQ, LYN, ZNF570, RDX, CLCN7, EBF3, TBC1D9, PCDH9, SLA2, DLL3, CDH11, PRSS35, CIITA, SGK2, CLDN18, LARP6, AUTS2, RFTN1, SHISA3, LRP1, KCTD1, DUOX1, ASPNAT, CAB39L, COL6A1, WDR70, TJAP1, LPAR6, MTMR6, SMO, CORO2B, HSPB6, MSX2, FNDC4, SLC6A15, KCNIP3, DYNC1I1, MN1, CHSY3, MLLT11, GABBR1, POSTN, JAKMIP3, FST, MYO7B, COL27A1, EYA1, BHLHE22, RFC3, BMPR1B, SLCO3A1, RGS6, CCT4, MLF1, CADPS2, PPP2R3A, SH3RF3, XKR4, ZNF556, NMUR1, FGF13, SLC9A2, TBC1D8, PRLR, MEX3A, DSC3, LHX5, PSTPIP2, CEACAM3, P2RY10, NKX1-2, WSCD1, ODF2, NTM, PNPLA3, ADAMTS6, SCGB3A1, HECW1, UGT2B10, TRIM29, FGF12, NRG1, UMODL1, AMOTL1, ONECUT2, STXBP5L, MOXD1, VCAN, DUSP4, ANKH, GPC6, DIO3, TG, RNLS, LRRN1, RGMA, ZFPM2, EPHA10, VPS16, ADAM9, HOXB3, RAB32, TBX2, DLX1, WNT9A, MOSPD3, TRPV6, ZNF512B, NRN1, ZNF287, MAP1LC3A, PPP2R2B, TMEM176B, FBXO27, CALCB, HRK, CLDN9, SLC19A2, GFPT2, DKK4, CALB1, NTRK2, CDH4, EHD3, SYTL2, ADCY2, SH2D5, DSEL, TNMD, ADAMTS16, FOXE3, RPRM, DNAAF9, SACS, UBXN10, STK32C, TFR2, SIX1, CTNNBL1, KIRREL2, ADPRHL1, POMC, LYZL2, B3GNT7, SYT5, ROR1, EDA, GJA1, PAX9, ZNF423, PNMA8B, ADRA1D, WNT5A, PHACTR1, FADS6, USP2, IRF4, PLCH2, HOXA2, PROK2, GC, ADCY6, RNF128, IRF2, PFKP, SLC15A1, MSI1, DRD1, NRG2, GSDME, DHH, MDFIC, FAM81A, CXCL12, MERTK, GSTM3, NKX6-1, SLC39A10, ZPLD1, EFNB2, SPRY2, CBLN1, QPCT, PXDN, GNG4, SALL2, HSD11B1L, METTL5, GREM1, KHDC1, ENOX1, LEMD1, RBMS1, HECW2, PPARG, ANKLE1, FBXO10, DOC2B, DPF1, ZNF461, PTPRM, ZNF790, OSBP2, TUBB2B, SLC38A3, RASSF1, ZNF304, CYP26B1, TACR1, ATP9A, NTSR1, AMMECR1L, GHR, KLHL28, ARHGDIB, OPCML, CHL1, RAB9B, ZNF462, BTG2, CACNB4, SLC10A4, TRPM2, MPZ, NINL, RORA, LRRN4, TACC2, CRYBB1, VWDE, ZNF701, BMP6, AOX1, COL1A2, SLAIN1, SNCA, GAP43, DOCK6, GJB6, ZNF569, GASK1A, TNXB, GPNMB, IFT140, TGFBI, SOX8, ZNF682, CDK14, ZNF521, ENG, PPM1E, NTNG1, BEGAIN, CFLAR, NPM2, MTUS2, PRDM16, RBM38, KCNQ3, FOXF2, IQGAP2, PYGO1, VAV3, ACE2, NIPAL4, GPBAR1, GDF10, MTNR1A, NPAS3, CDKN2A, UCP1, STMN2, KCTD8, HYAL1, DTX3, SCD, PYHIN1, ACAN, PNPLA1, CAPN14, COL2A1, ALKBH8, HIC1, KCNS3, ENPP2, HEPH, CD86, HPS4, PHF20L1, SLC4A4, NOX4, SEZ6L2, CADM3, NLRP6, MNX1, NOTUM, CIBAR1, TIMP2, WIPF1, SEMA6C, EML6, NEGR1, KCTD10, MATK, PDE7B, DKK1, ABCB1, MEGF8, CPT1C, TAS1R3, CALCRL, TF, RPE65, ZNF606, CAPS, SLIT3, GAS2L1, CAP2, SYT10, CPAMD8, MRPL45, C6orf58, NEURL1B, VTCN1, PEG3, NXPH3, ACTC1, CADM2, CASKIN1, RNF212, SORCS2, SPG7, SYNGR1, EPHX3, MPP2, GDF7, SLC6A20, FCRLB, EEPD1, ZC3H8, MYO5A, PLCL1, NPTX1, TIPE3, DIPK1C, CDH19, GREM2, FREM2, TRPA1, EREG, ALDH1A2, DGKB, CAV2, ST6GAL2, SLC25A21, CYBRD1, LTV1, GPX7, MYH10, FHOD3, HAVCR1, SDK2, LYPD6, HYCC1, CITED1, PDCD1, RGS20, NAV2, PDE8A, RARB, RERGL, SHISA6, IL2RG, OXT, LGR5, HOXB2, AMMECR1, VENTX, CFAP144, CADM1, NKX2-8, CLIP4, TDRD10, FBLN2, CLDN4, TMEM170B, RPS6KA2, DLX3, HLF, THSD7A, SCN1B, STYK1, MAPRE1, DPP6, TMTC1, PPP4R4, IGDCC4, IRAG1, NPHP1, RASAL3, ADAMTSL1, SLC35H1, PDE4DIP, EGR4, IL17D, NRAS, SEPHS1, IGF2BP3, WDR49, GSR, MOGAT3, SIM2, MEOX1, H1-0, GPX3, TPST1, EPB41L3, CD40, CABP7, GIT1, BCLAF3, ABCB5, DCT, DTNA, SCN3B, KCNH8, MARK1, MAPK12, FPR1, SLC1A7, CLIC1, ZBTB8B, TP73, NLRC5, ITPRIP, CAMK4, CYP2U1, TNFRSF19, LTBP2, CMTM3, AXIN1, RDH12, PTPRR, RSPO3, AFAP1L1, PDIA5, HS3ST3A1, HEY2, NPR3, MYEF2, KCTD15, PLCL2, ACP5, NLGN4Y, FTL, MRGPRF, PTPN13, COL11A2, DCAF12L2, GRAMD1B, ADD2, GATA4, KIF19, FLI1, RECK, LCE1C, ZNF544, WNT7A, MEST, GPR157, CDH13, LPAR3, PDE2A, UCKL1, ZHX2, PAX3, ZNF695, SUSD4, ADAM33, KIF26A, DNAJB6, C2orf76, PTH1R, SSTR2, ZNF234, PTPRC, ALX1, NACAD, SH3GL2, ARMCX2, KCNK2, GRID1, ZNF419, FMN2, TPM1, FOXG1, GFI1, KDM5B, RASL12, MCOLN2, KITLG, LDB2, MS4A4A, SAMD11, LTB, C2, OSBPL3, CHN1, PHACTR3, ZNF655, SECTM1, LRRIQ1, LBR, PCMT1, PLAC9, CYTL1, ITGA9, APOM, ZEB1, NEDD4, MYOF, MGA, QPRT, SLC16A9, TFEC, VASH1, DRD2, HMG20B, TOGARAM2, CDK5R2, HSF4, NBEA, TEX19, MT3, L3MBTL4, CCDC40, OLFM2, B4GALNT1, CACNA2D2, EIF6, EYA2, CNNM2, SLC11A2, RHOB, LRRC43, PDLIM4, SV2B, PERP, PDF, FSTL4, SYT1, ACSL6, ZBTB46, FEZF1, NELL1, JAZF1, DNER, LBH, RUSC2, FHL2, UBAC2, TRIM2, HLA-DPA1, CD1C, RIMKLB, VSTM2B, IL23A, CYP11A1, GAMT, MCAM, FJX1, ST3GAL1, GRM8, AGBL4, GDE1, LAG3, DCDC2, FGF20, CEL, C14orf132, NRCAM, INPP5D, PPP1R16B, SH3PXD2B, CDCP1, GPRIN1, CCDC88A, NOVA2, GABRB3, GBX2, ZNF280A, ANO5, ALPI, RPL23, FBXL22, GPC1, BEST4, TCAP, CRABP1, MEF2C, CTSF, NUAK1, SLC16A3, CACNG4, ADCY5, HTR7, ZC4H2, CCDC136, SLC24A3, HBA2, IMMP2L, MLH1, STAC, CTDSP2, RASSF2, CLDN10, POPDC3, SPAG17, SPRR2A, ANKRD50, BNIP5, FRMD4A, IL20RA, SLC35F3, ARRDC5, CYP26C1, IRS4, PDE10A, BTNL2, NKX2-1, AREG, PNMA1, NALF1, ULBP2, RTBDN, ZNF737, SCN4B, FLT1, COL6A2, ZCCHC24, TNFAIP8, NALCN, WNT6, VWCE, NRXN2, PCBP3, KIF25, ANKRD45, LRRK2, CNIH3, AASS, EDIL3, COL4A3, SYCE1L, PRPF3, PDGFRA, LRRC4C, NMNAT2, NPTXR, ZNF662, CNTFR, RRP15, MEGF11, PLP1, FRMD6, SLC17A9, TTC39B, EBF1, ISYNA1, VEPH1, RGN, IL1RAPL2, ADAMTS17, KCND2, BCAT1, VIM, THSD1, SMOC1, HEYL, PTPRN2, TCF7L1, ANKMY1, ELF5, PCOLCE2, DOCK2, PALM, ATP1B2, LMO4, PRKCB, KCNN2, DMRT2, PTTG1IP, OSMR, NUP62CL, TMEM45A, PEG10, PIK3R1, CDH6, MAGEH1, WNT2B, TMEM163, CCDC3, TMEM179, HOMER2, HLTF, PLAC1, HMGA2, NLGN1, B4GALNT2, MYO5C, RBP3, PMEPA1, IGF2BP1, CMIP, FAM110B, EVC2, SLC35D3, SEMA3E, SNPH, KRT1, ISM2, AMOT, HIVEP3, WNT10A, UBASH3B, LAYN, CRTAC1, NELL2, NXN, NGEF, QTGAL, ARSI, KLF11, LRIT2, PSTPIP1, TRIM71, MAST3, VDAC1, NFE2L3, SERP2, MRAS, SYTL3, CHST15, RETN, GNAO1, ETNK2, HOXC4, TMEM108, LSS, GPT, LCK, NFASC, IL1RAP, TH, PPP1R3C, SDR42E1, POU3F3, KCNQ5, ATP12A, PRRX2, HOXD4, SLC49A3, RFX8, TFAP2A, PLA2G12B, IGFBP3, FIBCD1, MUC6, ATP2B4, MAP3K5, SCEL, ZNF512, LVRN, FES, ELOVL5, LYPD1, CYP1B1, LPIN2, RAB30, JAM2, ABCC2, VAX1, DENND2A, DUSP26, SLC8A2, SLC1A3, PGM1, MAMLD1, HOXD1, HBQ1, SCUBE2, WRN, FEZ1, EMX1, DMRTA2, STARD13, RAB39B, CSTA, NKX6-3, PDGFD, LHFPL6, PDLIM3, FGF2, ABLIM2, EPHB6, STMN3, KL, GIPR, KNDC1, DAB2, HOXA5, TBX3, LCE1B, PROCR, LOXL2, BMERB1, GPR171, CPE, RRAGD, MDGA1, SEMA3D, GSPT2, PTPRZ1, HAND2, OLFM1, PRIMA1, RUNX2, FAM20A, CD44, TMEM139, PTPRD, POU4F1, SOX5, SGCE, SERPINA7, MME, ETNK1, PDE4C, DEFB115, GZMB, CCDC88C, COCH, HSPA12A, HSPB8, SYT7, LAMA4, PPP2R2C, FGF19, AS3MT, TRIM13, JAM3, GAA, ENDOD1, KEL, ZNF827, KCNAB1, KCNK3, RBM20, GLT8D2, SERINC4, PNPLA7, DLX5, MICB, JPH1, PPM1L, CHN2, PPP1R1B, FSCN1, CDR2, SLC22A17, FADS1, A4GALT, PLCB1, PCP4L1, ZIC5, ZEB2, SDK1, DHRS3, IGFBP2, CNKSR2, GREB1, KLHL7, SOX4, PALM2AKAP2, SLC43A3, JSRP1, KIAA1614, PCDH18, DCBLD1, SLC29A4, STK31, GFRA2, ASPSCR1, KYNU, FAM171A2, FUZ, LRAT, COL4A2, HSPA1A, ORAI2, P2RX7, ASB1, SYN3, CACNA2D3, TRIP10, CPEB1, PLXDC1, TMEM59L, PODN, SLC8A1, MEIS2, NTRK1, COLEC12, TAMALIN, KCNA2, DDIT4L, SND1, STK33, FBN1, REG3A, NID1, HOXA6, TSC22D1, GNG7, FGFR1, UNC13A, SFRP4, CCDC85A, IGFBP7, SV2C, KIF5C, TMEM47, ARHGAP15, GALNS, EPHA8, TUBB6, ACSF3, HLA-DMA, OSR2, FGF18, DCLK2, PRKG1, FAM78B, HUNK, HTRA1, SPIN3, CYS1, KLHL34, SMAD7, KCNQ1, ELOVL4, INHBB, SFXN5, NAALADL1, CCL11, FAM20C, SMOC2, FBXO17, TRPM4, TRIM54, RBPMS2, IGFBPL1, LRRC4, CDYL, ISL2, PCDH20, HSD17B1, BAG3, PRKCZ, TMEM130, ESR1, PHOSPHO1, GSC, DGKI, C16orf86, FAT1, EFHD1, MAP6, BNC2, STAU2, PTPRF, DNAH17, PTPRS, FERMT2, OPRD1, SERPINB2, DPEP1, CDH23, SIGLEC12, ARHGAP10, ESRRG, CACNA1H, MXRA5, SNAP25, JPH3, KIRREL1, MPPED2, RPS3A, EPYC, CALD1, IL5RA, MCC, FAM124A, RIMS1, SCN3A, FOXN3, BASP1, GAL, ADAMTS3, FBLN1, SCT, LRRC55, AFAP1, PHYHIPL, TBXT, ZNF529, BEND6, CILP2, PPFIA2, STK32A, KIT, MRPS33, CPNE8, SLC7A10, PLXNA4, MAL2, ANGEL2, HDAC9, FAP, ANK2, CLDN1, FKBP4, FAM181B, LGR6, ID4, AMH, RIPK4, ROBO3, SLC12A5, SLCO4C1, SEL1L, ZNF814, DSCAML1, INSYN1, CAPN10, NGFR, ALKAL1, C1RL, RAP2B, GLIS2, ZDBF2, SERPINA1, CPLX2, BEND4, RPP30, PPP1R9A, JCAD, RGMB, B3GAT1, FYN, DIPK1B, SLC5A9, PPFIBP2, CCDC90B, ATG9B, RPH3AL, RERG, AP3B2, IL17RD, MEIS1, ALDH7A1, MS4A14, RNF43, TTC9B, CLIC6, LMO2, CBFA2T3, C1S, ZFR, IRAK3, OXTR, TMEM8B, GNPNAT1, PRDM8, L3MBTL3, PDE1B, ZNF365, PRKAA2, KRTAP1-1, PREX1, RAB27A, SYPL2, HSPA12B, CRKL, ITGA5, CRMP1, MFAP3L, IGSF21, PTP4A3, NAALADL2, FRAS1, KLF7, PDZD4, SMAP2, STC2, MAST4, RAB8B, ARL10, KIF5B, CYTH3, HDX, UBE2E2, DZIP1, UHRF1, MYC, SLC9A3, APBB1, VPS53, TRPC1, SLC9A9, TSHZ2, SLC8A3, ARF1, SEMA6B, SLIT1, RNF180, DNAJC15, NLGN4X, CAND2, GPC5, CLDN5, TAL1, FOXP4, TRPS1, TBX5, SLC25A43, RADIL, HTR4, KCNK17, ZNF543, KCNN3, DDN, NFIA, DCN, RASGEF1A, PDE1A, CFAP90, FAABTP, GPR4, SHISA4, ARHGAP20, DDC, AQP5, DOCK4, ST8SIA1, SPEG, OSBPL6, EBF2, EPHA6, KLK12, EDC3, CPNE4, NPAS1, OCA2, ATP11A, FARP1, KCTD16, STOM, RASGRP2, TCF4, NUDT10, METRN, GNAQ, RTL8B, PCDH7, ANO2, ODAD2, COL18A1, TMEM121, NKAIN3, NDRG4, UNC5A, SCUBE3, ERC2, NEFM, GPR150, KIF6, CPXM1, LPIN1, FN1, DDX53, EML1, NRIP3, KIAA1549, ABCA12, GDNF, GULP1, RSPO1, GFRA3, RTL8A, RUMY2, PGS1, TTC28, PRNP, SFRP5, FLT3, MAPK14, INHBA, KCNAB3, SV2A, CAMKV, FZD10, PARP15, SLN, CALCA, H3C3, EOMES, KRT23, ASXL1, DLX4, C1QL1, SEPTIN8, CHMP4C, COL17A1, MAF, AGAP3, EDARADD, PLEKHH2, PLEKHG4B, COL4A4, MIB2, NID2, FTCD, FBXO34, NEUROG2, KCNG1, BMP3, LRFN3, BHMT, CKM, FBXL7, FAM184A, CNR1, KCNC3, ABHD8, GNB4, PGR, CYP2B6, BCL2L11, BFSP2, ZNF470, THRB, ARMH1, FGD1, TMOD1, NONO, SLITRK3, RNF150, PPFIBP1, NES, MSLN, LAMP3, NMUR2, LONRF1, YPEL4, ZNF665, GREB1L, FNDC3B, FGF4, ADAMTS1, LAMA5, TCF21, SHH, ABCA3, ST8SIA6, CYP24A1, ZSCAN21, FAM53A, PTN, GPRC5B, DLG3, MLKL, KIF26B, PRICKLE1, TSPYL4, PACRG, PLA2G4A, GCNT2, HUS1, FAT4, PRDM13, AGAP2, ADAMTS2, SNTG2, C10orf67, ARL4A, RND2, XKR6, SCN5A, GIPC3, LRMDA, EPHA7, RAMP1, WTIP, SLC5A6, ACVRL1, OPRL1, SYK, VSTM2L, TLL1, DUSP9, HRH1, NOTCH3, HLA-DOA, B4GALNT4, SEPHS2, EPHA4, BRME1, MMP2, ZNF813, HHIP, NCKAP5, MAP1B, LMO7, ACSS2, RIMS2, IRX3, TRIL, PCSK1N, NANOS3, MEOX2, ZNF879, CACNA1I, C1orf105, DUSP5, GJC1, TFAP4, CACNA2D1, CNGB3, CYP2J2, ELMO1, ADAMTS12, PLCD1, PAX7, ITGA4, CH25H, KRT20, NRXN1, NPY5R, KDM1A, HLA-DOB, TRIM9, NR1H3, GABRB2, CDX2, EPHA3, PARD3, TPBG, KANK3, PAX6, VANGL2, NUPR1, SMTNL1, ZNF254, ST8SIA4, CXCL14, OLA1, ZP2, FOSL2, ZNF43, MYO10, KREMEN2, ISLR2, KLHL3, TTC23, IGF2R, CRISPLD2, MYOM2, HOXC8, DIRAS1, CLCN5, WFDC10B, NEUROD1, ZNF345, HTR1B, SCARF2, BOC, MAP3K7, RTN4RL1, PKP1, FYTTD1, RGS7, SGMS1, DUSP15, BIRC3, A2M, PIK3CG, NPPB, DLGAP3, DYNLRB2, ZNF610, BCR, MMP17, EPB41L4A, LEFTY1, ZNF853, COL4A5, PRR16, HLX, TPO, HEPHL1, TMEM74, SEMG2, EPHX4, AGXT, ITPRIPL2, COL23A1, TRIM31, SLC11A1, MAP2, SIX3, NKX2-3, BRSK2, PDCD1LG2, OR2B6, HMGCLL1, SYT11, CD36, ZNF134, EMX2, NEFH, GASK1B, TBX1, GLI2, ADAM19, SH3BP4, SLC30A10, OR10J5, CUEDC1, CD1D, ZNF614, IL6, SCN2A, ZBTB38, PCDH19, FOXD2, SMPD3, SPRR1A, ZNF630, ZFYVE28, OLFML2A, CCNJL, UGT1A10, SIAH3, WASF3, SQLE, EGR2, HLA-DQB2, BST2, LRFN2, ASAP2, NXPH4, ADAMTS7, UCK1, PAG1, GALNT9, PLEKHN1, CFH, THSD4, POM121L2, CHST11, PRKACB, SLC28A3, EFNB1, IGF1R, CUX1, SLC16A7, NALF2, LPL, EFS, NCK2, ANKRD34B, SPART, ARHGEF10, ZNF264, ANKRD55, TTC7B, LSP1, PAMR1, VASH2, TRIM68, ADAMTSL3, IRS2, SOX21, PON1, CHFR, CDKN1C, BAHCC1, LTBP1, ADAM32, RIPOR2, ZNF385B, VAX2, SLC47A1, MCTP1, ZNF577, RAP1GAP2, C7orf57, CHST2, ABCG2, ZNF518B, PPP1R14A, ADCY1, ACRBP, FAM107B, UBE2Z, NKD2, OGDHL, SAMD9, SDC2, RUNX1, ARHGDIG, THBS2, FFAR2, LY6G6D, PTPN7, ACACB, KLHL21, MYO3A, MARCHF4, BNIP3, CSTPP1, ROBO2, TRIM58, RAB3C, HOXD12, EFEMP2, APBB1IP, RBP1, PALLD, FOXJ2, SHISAL1, GTF2E2, MEGF6, TBC1D16, WNK2, YTHDC1, CETP, SHOX2, CYB5R1, MYO3B, KCNMA1, STC1, RASL10B, ANKRD24, NRAP, ISL1, EFNB3, CLSTN2, HHIPL1, CLEC2L, TAC1, KCNK13, POU6F2, EN1, S1PR1, CNTN5, HERC5, DNM3, TNNI2, WHAMM, AKAP12, RIT1, HDAC8, STK38, MAEA, CD53, TRPV4, BEX1, MITF, HOXD11, ZNF347, ACAP1, TIAM2, DIP2C, TM6SF2, SLC16A4, AOPEP, GRID2IP, FAM163A, IGSF22, GBGT1, CCN4, TEX12, GLDC, MED12L, CBS, PDE3A, GLI3, GPM6B, NEK10, STOX2, NKD1, EGFLAM, MMP20, MYLK, FBXL16, RAMP3, CRYBA2, QKI, FZD7, PTGER3, SRRM3, LIMS2, LMX1B, GABRD, NF1, MAP1LC3C, HOPX, TMEM26, SLC39A2, WDR35, CNFN, SPOCK2, CD38, CCDC127, CACNA1A, ZNF844, HLA-DPB1, PLAC8, ITPRIPL1, LIN7A, AXIN2, SCFD2, SLC30A2, HAND1, CTNNA2, RELN, ADAM23, SYNE1, CACNB2, RFX2, SEC23B, BICC1, RNF149, EN2, PKNOX2, CD200, RAB11FIP3, APOLD1, ADAM12, CR2, ABCA13, CLASP2, ALDH1A3, HAVCR2, ADNP2, ONECUT1, MSRB3, SLC6A6, CHST3, TMEM200B, DCHS1, SIX4, SOX6, MKX, PNMA8A, ONECUT3, SHC3, ADCY10, ANKRD35, ASPH, SLC37A2, EPHB1, CDC42EP1, TMEM278, JAKMIP2, SCNN1B, EVX1, PARD3B, DEUP1, PRDM11, ALPK3, CARD9, GCNT7, RASA3, COG5, MAN1C1, FHL1, SULF1, HOMER1, NAV1, CACNA1E, RASSF8, TMEM132C, AR, UBR5, FADS2, GNG11, ZSCAN18, INA, COL12A1, INSM1, SEMG1, HDDC2, SYDE1, PIP5KL1, PELI2, RBPMS, HIF3A, BDNF
